Gene lists read by software from the paper's tables and supplementary files (Rummagene). Names were converted to human gene symbols, whatever the organism studied; row order is not kept.

Genes (29): RABGGTB ANXA1 SMN1 EIF1AX APH1A SFT2D1 IGF2BP2 WDR41 SBDS PDGFRL LMCD1 PGRMC2 ATP11A PJA1 TGFB3 UTP18 RACK1 RBM34 TMPRSS11F PCCB MRPL53 TRAM1 HSPA4 RPSA GNB1 YWHAE PFDN5 PCBP1 RNASEK
Column: 12864_2015_1238_MOESM1_ESM.pdf-298-Unnamed_1

Genes (6): IFT25 ELOF1 ATIC VMA21 CCT4 MRPL1
Column: 12864_2015_1238_MOESM1_ESM.pdf-299-UFM1

Genes (26): RRAGB U2AF1 TNRC6A NAP1L3 YAE1 ABHD11 FBXL2 BCL11A CMAS SCAMP4 PTPRF BAMBI DDX6 RAB1A ENO2 MAPK3 PIGC ELAVL4 GNB2 BTBD3 CNRIP1 NUDT21 ERGIC1 CTSC TM9SF1 EIF1B
Column: 12864_2015_1238_MOESM1_ESM.pdf-302-Unnamed_0

Genes (29): CHMP2A ACLY PTGES2 HSDL2 AK3 WDR13 SPRY1 CHKB ALAS1 HSPA4 SRSF3 UBLCP1 MRPS7 ALG3 CENPB DDX47 MTCH2 PDIA4 SETX WDR43 CHRAC1 TYK2 HSPA5 BECN1 TNXB NOP14 PSMA2 HMGCS1 DNAJC2
Column: 12864_2015_1238_MOESM1_ESM.pdf-330-Unnamed_1

Genes (42): SPCS2 SVBP SPATS2L THAP3 HNRNPDL MRPL52 AARSD1 AP2S1 PTGES3 NUTF2 RCHY1 TERF2IP C11orf58 DDAH2 PICALM TNFAIP6 RABAC1 EIF4E2 CHST14 NCAPG2 CAPN10 RTN3 FOXK2 LAMTOR3 PPP1R1B TYMS NTN1 RAB23 DNAJB6 FABP3 ACIN1 KRT4 KHDC4 PEA15 H2AZ1 RRAGA UBA3 TGFB2 TPRG1L POLR1D PSMB4 CHTOP
Column: 12864_2015_1238_MOESM1_ESM.pdf-365-Unnamed_1

Genes (19): AGA DDX21 AKR1B1 VSTM4 ANAPC16 PDLIM1 TUBA4A HSPBP1 ARF6 NUDT2 EWSR1 MYOG TNNT1 PRDX5 PGP PPID MRPL43 SNRPD1 HSBP1
Column: 12864_2015_1238_MOESM1_ESM.pdf-366-POLR1D

Genes (26): ARL2BP ATIC IFT25 HNRNPDL RACK1 CTSB ARF5 GOLGB1 ELOF1 ABRACL ANXA1 KIAA1191 EIF1AX GNB1 ANXA4 ATP11A CCT4 CCDC124 EIF4G2 ABI1 FAM234B HSPA4 LMCD1 CD36 AARSD1 DHX15
Column: 12864_2015_1238_MOESM1_ESM.pdf-379-Unnamed_1

Genes (43): FERMT2 ITM2B DYNC1I2 CPSF7 MFF IDH3B CCT5 KIF20B NCOA2 SEC61A1 SPTBN1 PI16 TRAM1 SRP68 PRPSAP1 GADD45G OGDH RBM10 DDR1 TOX4 FZD4 UTP18 FASTKD4 PAF1 ABI1 EIF4G2 U2AF1 MATR3 CSNK1E NDUFA5 CTNNA1 ABCF3 LONP1 RXRB RNPS1 LUM NDUFS2 TMEM179B RBM34 ZRANB2 CD99 RPS20 ZNF655
Column: 12864_2015_1238_MOESM1_ESM.pdf-411-Unnamed_1

Genes (20): GOT1 GOT2 ANGPTL4 NDST2 UGP2 GLS P3H4 DDX55 RPN1 SEC24C BPNT1 CD163 KDR APP PRPF40A NFS1 PCCB CNIH4 ANXA2 VDAC3
Column: 12864_2015_1238_MOESM1_ESM.pdf-412-ANK3

Genes (45): FSCN1 MPC1 MRPS5 PSMD2 RIOK3 MCAT TMEM222 CLPTM1L CDC42EP1 DDX27 NAPA TBC1D17 WIPI2 EIF4H TLE5 ACOT1 DCTN1 PRKAG2 PXDN NET1 GRPEL1 ADPRS MRPS35 PHB2 ACP2 ZDHHC18 BOP1 KLHDC3 GNL3L NDUFA10 MLYCD BABAM2 CRIP2 CNOT11 NCOR2 TAF12 PER1 STARD7 LONP2 LRPPRC PRPF8 NDUFS1 SFT2D1 NECAP1 TRAP1
Column: 12864_2015_1238_MOESM1_ESM.pdf-414-Unnamed_1

Genes (49): CTSZ FHL3 SLC38A2 PTGR2 SLC25A4 CPSF1 PPIL2 CLEC3B ITGA5 FKBP5 IPO4 CEBPD EWSR1 ADAM10 NCLN TEAD4 REEP3 CD81 IDH3A DMAC1 TCEA1 SLC29A1 PRPF38B PNPLA2 ST7 HSP90AB1 POSTN C2CD5 USP40 EPAS1 GANAB DKC1 BTG1 ZFYVE27 ASAP1 MRPL36 ACOT9 NUP133 STAG2 MTG1 HMOX2 ERP29 ATP1A2 SFXN4 RAE1 THOP1 VPS26A CORO1C VAPB
Column: 12864_2015_1238_MOESM1_ESM.pdf-415-NDUFS8

Genes (18): DLD SGCE FHL1 JUP ECSIT NUDCD2 ENG PFDN1 CBX5 MYH7 MRPL1 TNC MED30 CBX3 SLC25A6 WLS DLST PLIN2
Column: 12864_2015_1238_MOESM1_ESM.pdf-416-HADHA

Genes (28): ATP6V1G1 DECR2 CRELD1 RPL35A PDLIM7 UBAC1 GATC RTF1 TAF5 GPR157 UBE2G1 NFATC3 VAMP8 MAP4 CMBL KLHL22 RABAC1 VPS35L SEC11C ZNF639 ANAPC13 MAPK8IP1 CDC34 LSM2 RNF130 PKIA HSPA6 DCAF6
Column: 12864_2015_1238_MOESM1_ESM.pdf-423-Unnamed_1

Genes (34): MYL11 ITGA2B FAM3A PLAU SELENOK NPTN ALDH1A1 TMBIM6 CASQ1 PPP6C STRAP PDLIM5 VCAM1 FRRS1 ITIH4 LSG1 SETD3 TMEM59 IMP3 VLDLR TBCB PRKACA POMGNT1 PNRC1 CXCL12 IPO11 N4BP2L2 PTPN21 SUMO2 NAP1L1 F3 HRAS PPP1R3C GYS1
Column: 12864_2015_1238_MOESM1_ESM.pdf-425-Unnamed_1

Genes (42): KIFBP ADSS1 CCNY CRYZ SLC16A3 RABEP1 OPTN PRKAG3 ABCF2 GNPAT GBP4 HACD1 STMN1 CAMK2G PACSIN3 CXCL10 CHST10 TMEM98 MLX MYL1 SNUPN EYA4 MYOZ3 LRRC28 CD9 SNTA1 ATF4 CFDP1 AHCY KLHL7 SEC62 DYNLT3 MAP2K2 PKM VLDLR GPD1 OXCT1 H2AJ NUB1 FSD2 KCMF1 PTGR3
Column: 12864_2015_1238_MOESM1_ESM.pdf-427-Unnamed_1

Genes (44): GADD45A ATP6V1B2 SRSF2 BUD23 HNRNPH3 WDR26 NT5E SLC35D2 TSPAN12 ARF4 PDGFRB CCSER2 TADA2A SEC22B ATP2A2 DDX39A HSPB1 DZIP1 ATP5F1A BKGD RPP30 GTF2I STIP1 SH3KBP1 NTAQ1 DNAJC19 RNF10 SMG5 MRPS27 MCM6 CWC27 UNC45B SF3B4 HSF2 DAP3 SEC31B UBE2W RAB10 AZIN1 PTX3 CCT5 DNAJB9 ANAPC7 CCNC
Column: 12864_2015_1238_MOESM1_ESM.pdf-430-pig_Gene

Genes (9): CNOT7 CACNA2D1 MRPL13 PLN RPF2 ATP6V1H CEBPG TXNDC9 PNO1
Column: 12864_2015_1238_MOESM1_ESM.pdf-431-CLCN3

Genes (36): PCK2 HAPSTR1 C15orf61 MTX2 TRPC3 SERP1 GNL3 GPT ESF1 ZNF154 MTARC2 PHGDH ACTN2 SETD2 FABP3 IBTK FSTL4 RPS6KA3 STX7 SERHL2 SETDB1 CD320 PYGM RBFA HSPB7 CASQ2 RUVBL2 PITX3 MMP11 PRKD1 ELP4 HAPLN3 ACOT8 TIMM8A SRXN1 KCNAB1
Column: 12864_2015_1238_MOESM1_ESM.pdf-432-Unnamed_1

Genes (10): GALT MYL2 SLC7A1 C4orf46 CCT6A COMMD3 DNAJA4 INHA PLA2G7 ST8SIA4
Column: 12864_2015_1238_MOESM1_ESM.pdf-433-Unnamed_0

Genes (30): TPD52 CMC2 GYG1 ABCF1 NME2 RPL27A ATP6V1E1 FHOD1 SCD DNAJB6 CDC25B PLCL2 AK1 SMYD2 ZNF134 RPL36 LEPROT SLC22A16 ELL3 ARF6 COX7C CAST MRPS6 TNFSF13 FCGR3B INKA2 PPP2CB ZRANB1 CETN2 LMAN2L
Column: 12864_2015_1238_MOESM1_ESM.pdf-436-Unnamed_1

Genes (17): DCAF10 ATP5MC2 SPARC GET3 CMPK1 PRDX5 PARP8 N4BP1 CDIP1 USP24 NAP1L1 C1orf174 JUN LRRC57 CAPRIN1 ACAD8 UBXN4
Column: 12864_2015_1238_MOESM1_ESM.pdf-446-Unnamed_1

Genes (9): YWHAE FAM149A CMYA5 PLAU FHOD1 CDC42BPA PLTP GBP4 SART3
Column: 12864_2015_Article_1238.pdf-5-Gene_name

Paper: PMC4328970
